Paper: PMC8324696
Gene lists read by software from the paper's tables and supplementary files (Rummagene). Names were converted to human gene symbols, whatever the organism studied; row order is not kept.

Column: main.nxml--Gene
Caption: is widely reported that increased visceral adiposity is a risk factor for NAFLD (see **Table 1**)  Human genes associated with NAFLD and NASH identified from exome- and/or genome-wide association studies [[181], [182], [183], [184],206] and links to metabolismPNPLA3TM6SF2MBOAT7GCKRHSD17β13MARC1
Genes (5): GCKR, MBOAT7, MTARC1, PNPLA3, TM6SF2
